Paper: PMC11735536
Gene lists read by software from the paper's tables and supplementary files (Rummagene). Names were converted to human gene symbols, whatever the organism studied; row order is not kept.

Column: 10719_2024_Article_10173.nxml-Table_1-cancer-associated_genes
Genes (5): DHX58, EMP1, GIPC3, MUC1, NTSR1
